Paper: PMC8900221
Gene lists read by software from the paper's tables and supplementary files (Rummagene). Names were converted to human gene symbols, whatever the organism studied; row order is not kept.

Column: v1.xml-Table_3-Validation_Cohort
Genes (7): SLC9A3, HPX, FASLG, OR2I1, CXCL9, CXCL11, CD247

Column: v1.xml-Table_3-Unnamed_4
Genes (7): HBA2, NIPAL4, HBB, SDR9C7, CST7, SPINK6, DACH1
